Paper: PMC4691324
Gene lists read by software from the paper's tables and supplementary files (Rummagene). Names were converted to human gene symbols, whatever the organism studied; row order is not kept.

Column: path0236-0457-sd11.xlsx-Table_S6-Unnamed_14
Caption: TableS6. List of validated private and common rearrangements  Click here for additional data file
Genes (241): NRG1 ARHGAP31 AARS1 STAU2 GNB1L EIF2B5 SHANK2 SND1 ACAA1 VPS72 LIMA1 NCOR2 VXN RIPK1 FUCA2 PLXND1 SLC22A3 STK40 MTMR3 VIRMA DBT BEST3 SGCD FRMPD4 SLC44A1 PATJ NGF AFG2A MAP4K5 SLC6A17 RIMS2 BCAS4 DARS1 FLRT2 CAND1 SLC24A3 GRIA1 HOXA3 CLEC12A KIF26B NR5A2 CLDN11 IMMP2L PIK3C3 TBCD COL4A4 SEMA3G ERO1A ATP8B4 SLC13A3 RTN4IP1 PITPNC1 ARID5B PPP1CC CD109 EYA2 BCLAF1 GRIP1 BOLA1 NADSYN1 NAV2 SUMF1 SHISA9 KDM6A TTLL2 MFAP3L POLG GALNT1 PRKDC ADAM2 AGO1 MAGI2 PTPRR RMND1 MLLT3 BRCA2 GPC5 GRID1 SIN3A ARL15 MYSM1 STK33 NTNG1 FER1L5 SNX29 BCAS3 AGBL4 COL4A2 ZMAT4 KIAA1958 SLC25A12 DIPK2B SNTG1 SEC31A NCOA7 FBXO9 NR3C2 EEA1 EML6 KCTD9 UNC5D PRKG1 GLIS3 COL14A1 TACC1 TRIM9 ARHGAP6 ZFAND3 ZNF407 MRPL13 LDLRAD3 TCIRG1 MYOM1 TLN2 ANO1 ATL3 LDB2 VAV3 WDR20 ADCY5 RNF38 SRBD1 ZNF391 CRYZL1 RAP1B TSPAN9 RORA ELK3 ADAM32 CCDC102A HDAC7 SLC2A13 GSTCD TMEM123 COL11A1 OPRM1 ARNT2 CRISPLD1 COL6A5 EFCC1 RBFOX1 PARD3B IGF1R SLC30A8 CSMD3 RAB35 CDKAL1 MACROD2 NRG3 DPY19L2 PKP4 MT1A PSMB2 LRP5 SSX2IP ACACA SIPA1L3 HMOX2 OPCML SLC5A12 CNTRL CHD7 ELF5 RHAG DMD DLC1 IQCB1 TMEM135 ADAM18 TTLL9 ZNF563 ADCY8 TTC33 PUM3 ANXA13 KCND3 ACSM2B CSMD2 PTCHD4 SLC30A10 CACNG1 UBTD1 CSMD1 SPTBN1 NCKAP1 CHRNA4 YEATS4 CEP350 MAP2K4 FANCI MFSD6 ARSG GPC6 GBF1 VIT DIP2B ABHD3 COL8A1 PLCH1 FHIT VWA2 TMEM163 CELF5 RDH10 TMEM108 DTD1 ANK3 TNNT1 SRGAP1 MOSPD2 C1orf21 CBX5 AFAP1 TAF8 MTBP FGGY LAMC1 SYT1 RBM4 GYS2 AKR1C1 COA8 ACTRT3 RNF220 RGS3 RB1 ADRA1A NADK2 YARS1 TANC1 DACH1 KCNU1 ELOVL4 THRB LRMDA CARD11 CA10 NALF1 KCNH8 ERC1 SAXO6

Column: path0236-0457-sd11.xlsx-Table_S6-Unnamed_15
Caption: TableS6. List of validated private and common rearrangements  Click here for additional data file
Genes (239): YEATS4 UNC5D MT1A SLC22A3 CELF5 KIAA1958 CRYZL1 HMOX2 FUCA2 GRID1 CARD11 GBF1 SLC30A10 IQCB1 ATP8B4 STK33 CRISPLD1 UBTD1 MTMR3 KCNH8 ARNT2 EIF2B5 CSMD1 ADCY8 TTLL9 LAMC1 SPTBN1 CNTRL RTN4IP1 ZFAND3 FRMPD4 SSX2IP TAF8 COL6A5 CCDC102A LRMDA KCTD9 DIPK2B GPC6 DARS1 BCAS4 BRCA2 ZNF407 KCND3 GPC5 ADAM2 FHIT MAP2K4 STAU2 EML6 NADSYN1 C1orf21 TCIRG1 NADK2 LDLRAD3 NCOA7 AGBL4 ANO1 RBM4 TNNT1 BEST3 RGS3 ANXA13 CSMD2 DBT ARHGAP6 THRB BOLA1 TMEM108 SEMA3G SLC13A3 COL11A1 KIF26B RAB35 SLC44A1 GLIS3 KCNU1 SUMF1 SND1 SEC31A ACAA1 NR3C2 FANCI MAGI2 YARS1 IMMP2L NAV2 CSMD3 CAND1 ERC1 CBX5 EYA2 COL4A4 AARS1 CD109 SGCD NCOR2 RIMS2 TANC1 CPSF6 TMEM135 NRG3 PARD3B KLC1 ZNF563 ERO1A ARID5B PTCHD4 TTLL2 GALNT1 DLC1 SRGAP1 MTBP FBXO9 CACNG1 RORA TACC1 ABHD3 PTPRR NGF PRKG1 RNF38 DIP2B COL8A1 ATL3 PLCH1 MACROD2 RHAG POLG SLC6A17 PUM3 SNX29 MYOM1 KDM6A TMEM123 MFAP3L RBFOX1 LIMA1 ELK3 HOXA3 ARSG ADAM18 PSMB2 TRIM9 MRPL13 TBCD WDR20 MLLT3 AFAP1 GNB1L DPY19L2 FER1L5 SHISA9 SRBD1 ADRA1A ADCY5 GSTCD FLRT2 VPS72 RB1 EFCC1 VXN SLC2A13 LRP5 TLN2 GYS2 ZNF391 COL14A1 PPP1CC MYSM1 CA10 ACSM2B GRIA1 GRIP1 NR5A2 CEP350 CLDN11 DMD MFSD6 COL4A2 PITPNC1 SAXO6 SYT1 TSPAN9 PATJ IGF1R CHRNA4 NCKAP1 NTM CLEC12A SIN3A NRG1 CHD7 EEA1 TMEM163 PLXND1 SLC5A12 LDB2 RNF220 ARHGAP31 NTNG1 SLC30A8 VIT MOSPD2 RDH10 RIPK1 ADAM32 AKR1C1 AGO1 BCAS3 SIPA1L3 MAP4K5 STK40 OPRM1 ARL15 RMND1 ELOVL4 ANK3 NALF1 PKP4 SNTG1 RAP1B BCLAF1 PIK3C3 VIRMA SHANK2 VWA2 CDKAL1 AFG2A SLC24A3 ACTRT3 TTC33 ELF5 VAV3 FGGY SLC25A12 DTD1 ZMAT4 HDAC7

Column: path0236-0457-sd11.xlsx-Table_S6-Unnamed_23
Caption: TableS6. List of validated private and common rearrangements  Click here for additional data file
Genes (223): ADAM2 RSPO2 FRMPD4 CALCR PLCH1 CFAP263 CPSF4 DARS1 SMYD3 CDKAL1 RIC8B SUPT3H MAGI2 PITPNC1 PRDM1 OXR1 FAM168A SLC25A12 COQ8A NLRP14 PLEKHA5 AUTS2 ERC1 CCDC73 RAP1B RORA NFS1 NEK11 FGGY SFT2D1 NRF1 ANKFN1 ING4 CACNA2D3 OPCML TIAM2 MYOCD ESR1 CD6 DMD TNFRSF11B ATG3 PLAGL1 IL17A DACH1 SNX29 CPNE1 AKR1C2 ANKRD24 VAC14 GDI2 BBS9 ZFYVE21 SLC24A3 EFR3A WWTR1 MTSS1 CHD9 RTKN2 KIF25 PLA2R1 LDB2 IDO2 PRKAA1 ADCY8 ERLIN2 RB1 PPFIA2 MEGF11 DBT CDK5RAP1 ACACA IQCB1 NPHP4 PHKA1 LEPR ATL3 GRHL2 TSPAN8 PRKACB FRS2 PIK3C3 NFIA TRPC4AP GPT2 PRKDC SIM1 YEATS2 GPC6 CHD7 CNBD2 XRRA1 AHCY ZHX2 MAP3K19 SPATA16 CHRM3 LMTK2 ARNT2 AP2B1 MYO16 C5orf52 RGS3 NXPE1 DEUP1 PRKX NRG3 DLG2 SLC6A17 RAB3IP COL14A1 ANK3 TEF ARL15 LAMC1 GAPVD1 HEPACAM2 SCUBE1 NAA40 CEP350 SOBP ZNF418 NOD1 ATL1 ARHGAP6 KCNE3 CEP112 PTPN9 EPRS1 PSTPIP2 PRKG1 ZAN KCNQ3 BMERB1 CMSS1 ABLIM2 VIT WASF1 TNFSF14 NIPBL PCNX2 CRTAP THRB CD80 ADARB2 PHF20L1 NHSL1 COL22A1 PCSK2 DTD1 OPA1 RAB6B SYT1 MAP3K15 SAMD12 PSMB8 COL27A1 FTSJ3 PECR RIPK1 TPH2 ZNF674 TRHDE CA10 LIN54 USP8 GMDS SPATA13 MRPS22 MRPL13 FER1L5 CYRIB HOXB1 WT1 TCF12 FAM91A1 TRIM9 C1orf21 GNG4 DHCR7 JAKMIP3 MAP7 ZNF407 BEST3 CCM2L CACNA2D1 GGCT GAB1 CRYZL1 STAR KCNU1 NAV2 VAV3 KDM6A LTBP1 UQCC1 ZMAT4 NSMCE2 ACSL1 IL1RAPL1 WDR31 SCYL3 BMX XIRP2 LRRC28 PCID2 CD44 ACAP2 CPXM2 KAT6A TOLLIP KIAA1958 CTCF RTN4 IMMT WDR7 MTA2 TBX4 CUL4A PBRM1 CLPB KCNJ16 TACC1

Column: path0236-0457-sd11.xlsx-Table_S6-Unnamed_24
Caption: TableS6. List of validated private and common rearrangements  Click here for additional data file
Genes (221): CACNA2D1 ADAM2 NAV2 DTD1 GAPVD1 CD80 MAP3K19 AP2B1 CRTAP TSPAN8 ACSL1 TCF12 AHCY AKR1C2 EPRS1 ATL3 TRPC4AP GPC6 WWTR1 PECR NRG3 FRMPD4 CACNA2D3 GDI2 MEGF11 SUPT3H CALCR CA10 NOD1 TRHDE FER1L5 FRS2 MYO16 GGCT CNBD2 ING4 PPFIA2 PLEKHA5 NAA40 NPHP4 RAP1B ARL15 SFT2D1 BMERB1 DBT ANKRD24 SNX29 FGGY NXPE1 ERLIN2 ZMAT4 KDM6A LMTK2 SCYL3 WASF1 MOK ADARB2 IQCB1 CD44 GAB1 SAMD12 CYRIB PTPN9 STAR TPH2 DEUP1 PBRM1 XRRA1 IL17A SMYD3 TBX4 NTM SLC24A3 ESR1 ANKFN1 CUL4A CDKAL1 LIN54 NRF1 KCNU1 RAB6B SLC6A17 LRRC28 RGS3 TIAM2 BEST3 CFAP263 MTSS1 PRKAA1 FAM168A HOXB1 ARNT2 SPATA16 RSPO2 NFIA GRHL2 KCNJ16 LTBP1 CEP350 KIAA1958 CTCF MYOCD SOBP RIC8B TNFSF14 CLPB PCSK2 BBS9 COL22A1 MRPL13 PHF20L1 MAGI2 CPSF4 KCNE3 IL1RAPL1 RB1 OXR1 RIPK1 YEATS2 COL27A1 GMDS WDR7 EFR3A VAV3 ZAN AUTS2 SPATA13 MTA2 CPNE1 TACC1 PLAGL1 KIF25 ARHGAP6 DARS1 XIRP2 PCID2 IMMT CHD7 MRPS22 TOLLIP LAMC1 NFS1 BMX ZNF418 TEF RORA THRB FAM91A1 VIT JAKMIP3 CPXM2 PSTPIP2 UQCC1 PRDM1 PIK3C3 SIM1 CCDC73 WDR31 DLG2 CD6 NIPBL CEP112 LEPR ZFYVE21 PRKG1 NHSL1 OPA1 PCNX2 USP8 HEPACAM2 SCUBE1 CMSS1 DMD CHRM3 VAC14 ERC1 KAT6A MAP3K15 NLRP14 IDO2 ACAP2 NEK11 ATL1 CDK5RAP1 C5orf52 CRYZL1 LDB2 ZHX2 ADCY8 CCM2L PITPNC1 TRIM9 CHD9 RAB3IP RTN4 PHKA1 PLA2R1 C1orf21 PRKACB ANK3 ATG3 PRKX SLC25A12 NSMCE2 COL14A1 ABLIM2 ZNF407 PSMB8 WT1 RTKN2 MAP7 GNG4 DHCR7 PLCH1 KCNQ3 FTSJ3 GPT2 COQ8A SYT1 TNFRSF11B ZNF674

Column: path0236-0457-sd9.xlsx-Table_S4-Unnamed_6
Caption: TableS4. Somatic substitutions and indels. Abbreviations: WT = wild type; MT = mutated; AF = allelic fraction; NA = not available; sub = substitution; del = deletion; ins = insertion. Note concerning the ‘Validation. IonTorrent’ column: ‘Confirmed’ means that the particular mutation was detected by both technologies in that given sample. ‘Present’ means that the particular mutation was not detected by Illumina, but was detected in the validation phase in that particular sample  Click here for additional data file
Genes (123): EZH2 CD79B RPTOR PIK3C2A PDGFRB SF3B1 GAB2 AKT1 SUFU MPL SKP2 NCOA3 GRB7 NOTCH2 MEN1 TET2 MYC REG4 MYCN NOTCH1 MYO3A GATA1 PDGFRA MAP3K1 SLIT2 ACVR2A CHD1 FLT1 H3-3A PAX9 AURKA NOTCH4 FGFR2 FLT4 ROS1 ARID1B CASP8 MYB ADGRA2 MAP3K12 KMT2A ZRSR2 BCL2 BPTF PREX2 FAS SETD2 INSR STAT3 PRG4 BIRC7 EPHA6 TBX3 PPM1D KMT2C BRAF HNF1A CREBBP RB1 ZNF217 MLH1 CEBPA FLT3 BCL11A EPHB6 HRAS ROBO2 ARID2 MAP3K5 RUNX1 TP53 DNMT3A KDR MED12 YWHAQ NFE2L2 CDH5 CTCF EP300 MAP3K4 FOXA1 IL6ST HOXA3 GUCY1A2 FBXW7 NOTCH3 GATA3 EPHA5 ARID1A PTPN11 BLM EPHB4 CCND2 CARD11 FOXP4 JAK2 MAP2K4 KDM6A CDH1 KAT6B PIK3R1 IRS2 ASXL1 DYRK1B USP9X COL22A1 PIK3CA KRAS RRM2B CHD1L BRCA1 DDX3X PLCG1 DICER1 BCL6 SHC1 ABL1 PIK3CG ATM PTEN YAP1 JAK1 NTRK3

Column: path0236-0457-sd8.xlsx-Table_S3-Table_S3_List_of_genes_interrogated_by_targeted_sequencing
Caption: TableS3. List of genes interrogated by targeted sequencing  Click here for additional data file
Genes (358): FLT1 KDR XPO1 BAG4 MAPK7 NTRK2 PBRM1 BRAF PIK3C3 AR PTCH2 MAP3K8 MAP2K7 NCOA2 PTCH1 DICER1 BPTF E2F3 STAT3 YWHAZ ROBO2 CARD11 HSP90AA1 EPHA5 TP63 CASP8 DDR2 JUN GATA6 RNF43 MAP4K3 CCND3 AURKB INHBA BCL2L2 MAP2K1 BIRC7 FOXP4 ERBB2 TSHR CCNE1 MAFA RPTOR U2AF1 LTK HOXA3 PDGFRB SOX2 SMO ARID1B NRAS NTRK3 ERCC5 RSPO2 GRB7 CKS1B PAK3 PLCG1 FH ATM ETV1 MST1 PHLPP2 KDM5A SF3B1 SMAD2 ERBB4 FBXW7 SMAD4 RARA TERT RAB25 EPHA7 PRKCG MSH6 PIK3R1 TP53 PRKCI KDM6A MAP3K14 EZH2 NF1 DAXX WSB1 MRE11 GRB2 IKBKE EPHA6 AKT1 MED29 TP73 FANCG XPA CDC73 RAC1 FBXO11 CDKN2A MAP3K13 KEAP1 JAK2 NOTCH1 MSH2 IDH1 RUNX1 ABL2 MAP3K11 TSC1 OR5L1 TSC2 CDK6 GNA11 EMSY FGFR1 KIT MITF MDM2 TET2 FANCF KDM5C BIRC2 HRAS RAB23 CCND2 IGF1R CDK8 CRKL BCL2L1 CDKN2C SOX9 GATA3 MAPK9 IGF2R FOXA1 NF2 IDH2 ABL1 IL7R PAX9 INSR CDH5 RSPO3 ERBB3 MEN1 SLIT2 HNF1A MAPK10 VEGFA FOXL2 SOCS1 IRS2 ADGRA2 PIK3CA GABRG1 NOTCH3 AKT3 FLT4 ATR NOTCH2 TNFAIP3 KMT2C PTP4A1 MLH1 MED12L EGFR COL22A1 EEF1A2 TBX3 MAP3K9 RPS6KB1 RB1 SMARCA4 GRID1 YAP1 PTP4A3 MYC MAP3K2 EP300 CCND1 CDK4 MAP4K4 XPC DCUN1D1 APC SKP2 EPHA3 FANCE CREBBP GPC5 ERCC3 FGFR3 MAP3K7 EIF5A2 BAP1 DDX11 DYRK1B JAK3 SHC1 MRAS MTDH MET PRDM1 FADD CDKN1B PTPN11 GATA1 YWHAQ KRAS BCL2 RRM2B SOX10 MYO5B FOXO1 NTRK1 VHL MAP3K6 ZRSR2 PAX5 MAP3K1 CHEK1 MYOC ARID2 MAPK1 SRC NKX2-1 WT1 CDK12 CHEK2 MAP2K4 BRCA1 HSP90AB1 H3C2 GAB2 SMURF1 MYB MAP2K5 PHGDH RAF1 MAP2K2 GNAS NBN JAK1 SMAD3 PDGFRA CHD1L CBL ROBO1 ESR1 ARAF PRDM9 PTK6 H3-3A CDH2 TGFBR2 PPP2R1A FAS SPOP SFTPA1 MYCL AXIN1 MAP2K6 CHD1 NFE2L2 YWHAB CDH20 FGFR4 MPL CDC6 TOP1 MDM4 TRAF2 AMER1 GUCY1A2 BUB1B BCOR CDH1 KAT6B MAPK8 ALK ARID1A MAP3K3 MYCN GATA2 BCL6 BRIP1 SMARCB1 GNAQ PAK1 NCOA3 DNMT3A PIK3R2 CEBPA AKT2 FLT3 KMT2A CTCF FANCD2 PHF6 MUTYH LGALS7 PARP10 TBX22 PALB2 BCL11A AURKA CD79B ZNF217 HMGA2 MYD88 CDKN2B CIC PTEN MED13 SRSF2 MAP3K5 CTNNB1 MED12 EPHB6 ERCC2 EPHB4 BLM NSD3 PIK3CG SUFU USP9X ASXL1 NPM1 MCL1 MTOR ID1 EPHB1 STK11 MAP3K12 DDX3X BRCA2 POU1F1 ELK3 NGFR REG4 MYO3A FANCC RET SETD2 RICTOR FANCA BCL2A1 PREX2 PRG4 ROS1 ARFRP1 NOTCH4 ACVR2A CD79A ATRX FGFR2 EP400 ERCC4 MAP3K4 PPM1D
